Gene lists read by software from the paper's tables and supplementary files (Rummagene). Names were converted to human gene symbols, whatever the organism studied; row order is not kept.

Genes (23): AKT1 HK2 GSK3B RAF1 PRKCA SREBF1 PRKACA TSC2 RPS6KB1 ACACA HRAS PRKAA1 SOS1 PHKA1 PKLR AKT3 PDPK1 MKNK1 GRB2 CRK SOCS3 PHKA2 SHC1
Column: microorganisms-07-00268.nxml--Protein_Name
Caption: **Table 11**  Members of the insulin signaling pathway showing differential phosphorylation in jejunal tissueFold-ChangeSOCS3PDPK1HRASRAF1PRKCAPRKACARPS6KB1SHC1PKLRAKT1SREBF1PHKA2PHKA1CRKTSC2GSK3BHK2GRB2SOS1ACACAPRKAA1MKNK1AKT3

Paper: PMC6723925
